Gene lists read by software from the paper's tables and supplementary files (Rummagene). Names were converted to human gene symbols, whatever the organism studied; row order is not kept.

Genes (12): CD72, PNOC, BLK, HLA-DQA1, CD19, CR2, TNFRSF17, SPIB, MS4A1, TCL1A, HLA-DOB, FCRL2
Column: jitc-2022-004752supp001.xlsx-Suppl_Table_1-Supplementary_Table_S1_Vetted_immune_genes_for_ssGSEA

Genes (7): TMEM259, LIME1, CD8A, GZMM, FLT3LG, PRF1, CD8B
Column: jitc-2022-004752supp001.xlsx-Suppl_Table_1-Unnamed_2

Genes (9): NKG7, KLRK1, GNLY, APOL3, CTSW, GZMH, KLRD1, KLRB1, GZMA
Column: jitc-2022-004752supp001.xlsx-Suppl_Table_1-Unnamed_3

Genes (6): CD209, DCX, HSD11B1, CCL22, CCL13, CCL17
Column: jitc-2022-004752supp001.xlsx-Suppl_Table_1-Unnamed_4

Genes (8): CD1E, CD1C, CLEC10A, CSF1R, MS4A6A, CD1B, F13A1, CD1A
Column: jitc-2022-004752supp001.xlsx-Suppl_Table_1-Unnamed_5

Genes (16): CLEC5A, CCL7, COL8A2, FN1, CTSK, CD84, CD163, RAI14, CHI3L1, CHIT1, CYBB, CD68, MSR1, MS4A4A, BCAT1, MARCO
Column: jitc-2022-004752supp001.xlsx-Suppl_Table_1-Unnamed_6

Genes (10): TPSB2, CTSG, MS4A2, CPA3, SLC18A2, HDC, SIGLEC6, CMA1, HPGD, TPSAB1
Column: jitc-2022-004752supp001.xlsx-Suppl_Table_1-Unnamed_7

Genes (12): FCAR, SIGLEC5, FCGR3B, FPR2, CEACAM3, LILRB2, CXCR1, CXCR2, S100A12, FPR1, HPSE, CSF3R
Column: jitc-2022-004752supp001.xlsx-Suppl_Table_1-Unnamed_8

Genes (6): KIR2DL3, KIR3DL2, IL21R, KIR3DL3, GZMB, KIR3DL1
Column: jitc-2022-004752supp001.xlsx-Suppl_Table_1-Unnamed_9

Genes (11): CD96, NCOR2, CD28, CD3D, CD2, LCK, CD6, CD3G, TRAT1, SH2D1A, CD3E
Column: jitc-2022-004752supp001.xlsx-Suppl_Table_1-Unnamed_10

Genes (11): CD70, BST2, IFNG, IL12RB2, ZBTB32, CD38, CSF2, LTA, CCL4, CTLA4, EGFL6
Column: jitc-2022-004752supp001.xlsx-Suppl_Table_1-Unnamed_12

Genes (838): DCN, ITGB2, IFI44, FAM78A, ABI3, IFITM1, FNBP1, TNFRSF1B, MMP9, CHST11, MNDA, SLC11A1, CSF2RB, GBP3, CD101, RNF213, DOCK4, HLA-DPA1, CTSS, NCF2, MYO1F, NAALADL1, FLT3LG, CYP27A1, HLA-DQB2, TSHZ3, CFP, MITF, CLEC2B, FOLR2, SLCO2B1, LITAF, CTSZ, EVI2A, PLEK, PRF1, LAP3, GNB4, CYBB, MT2A, TEK, VCAN, AIF1, LILRB4, IGFLR1, SERPINB9, SIGLEC10, FMNL1, JAZF1, TAPBP, PLXDC2, HLA-DPB1, TRANK1, OLFML3, MEI1, CGAS, SPARCL1, DTX3L, ACVRL1, CXCL10, HERC6, FXYD5, COXFA4L3, SLC39A8, OLFML2B, IL10RA, CFB, SLC12A5, CPED1, ENPP2, APOBEC3A, THBS1, DDX60, CLEC1A, DOK3, CSF2RA, RTP4, COL1A2, APOBR, OASL, MXRA5, FCMR, ANXA2R, LHFPL2, DPYD, EGFL6, ITGAM, STING1, CXCL9, FERMT3, CTSL, PRR16, GZMA, HIVEP3, TMEM176A, TMEM200A, CACNA2D4, ENTPD1, HERC5, APBB1IP, FKBP5, IL15RA, PDPN, ITGAX, PDZRN3, GZMB, EMB, GIMAP4, CDH11, EPSTI1, LYPD5, CCL2, CNRIP1, CCL4L2, FILIP1L, PRICKLE1, F13A1, SSPN, MMP25, FPR1, HAPLN3, RCSD1, STAMBPL1, CD3E, C1orf162, SAMD9, ERAP2, LCP1, TMEM140, TFPI, CCR7, RASSF2, VASH1, FGR, TICAM2, CXCR6, ABI3BP, CYRIA, TGFBR2, TMEM229B, HEG1, SAA1, CHI3L1, CXCR4, COTL1, HCST, CALHM6, ROR2, CPXM1, TLR2, HACD4, SELPLG, DOCK2, RASAL3, CCL14, PMP22, EPHB2, OLR1, ADCY7, GBP4, CASP10, LAG3, VSIR, IL3RA, STAT5A, LYZ, HLA-DQA1, CCL4, FLVCR2, AGAP2, CCL19, SKAP1, IL27RA, GJA5, FCGR2A, SYNE1, PRELP, ST3GAL6, CSF1R, MLKL, LILRB3, SLC2A3, ADAM19, TAP2, CBLN3, KYNU, VDR, HK3, GBP5, MS4A6A, LST1, GPR132, CD37, HAAO, SH2B3, RIN3, CTSO, HCK, FGF7, PARP14, PLEKHO2, CD7, DAPP1, MMP12, MFAP4, IGLL5, LTC4S, CD48, CALD1, LDLRAD4, STAC3, SAA2, NKG7, GNLY, IL16, RGS4, PALD1, CD6, TMEM119, PARVG, ARHGAP25, STK17B, C2, MSRB3, C4B, CD163, BTK, RECK, CASP1, LILRB2, EBI3, ZMYND15, IL33, MMP2, ANGPTL2, SIRPA, CPVL, SYT11, SEMA6B, EMP3, PARP12, TIPE2, GGT5, VCAM1, OSCAR, SRPX, WNT2, FAS, DOCK10, ZEB2, ACAP1, MCTP1, BIRC3, CD27, P2RY6, GPSM3, CFLAR, HVCN1, COL14A1, SCARF1, ASPN, POU2F2, SASH3, ITGA4, OAF, PSTPIP1, SPARC, ARHGAP15, IL7R, LIME1, VIM, IRAG1, MMP1, CD3D, PIP4K2A, MS4A4A, TENT5C, IFI44L, SLC16A6, MOB3B, SERPINA1, HLA-F, PARP8, LOXL3, CYP7B1, IQGAP2, PODN, BTN3A1, CD69, MATK, CD86, IFIT1, PSME1, PPM1K, PDE4B, NR4A3, CCL22, FCGR1A, DDR2, OAS2, RAMP3, SDC3, TAPBPL, IRF1, IFI27, RAB31, APOBEC3G, ADAMTSL4, SERPINB1, RASL12, CAVIN2, HHEX, LAT2, RHOF, PTAFR, STARD8, PRRX1, HSH2D, ZCCHC24, CYP1B1, JCHAIN, ARHGEF6, TAP1, GIMAP5, C4A, CCL18, SLC7A7, FYN, S100B, CCRL2, WAS, C1R, PTGDS, TSPAN4, APOBEC3D, MZB1, VAV1, PCDH7, ADAMTS4, FCGR2B, CALCRL, PRDM1, PLA2G7, TNXB, CIITA, EPB41L3, P2RX5, ARHGAP30, FMNL3, TNFAIP6, HLA-DRB1, CYTIP, CSF3R, ARID5A, FIBIN, TIPE3, IL6, CMPK2, SLC31A2, HMCN1, NT5E, SH2D2A, PALM2AKAP2, MYO7A, MICB, GCNT1, APOL1, PLSCR4, IL2RB, ACE, TDO2, AIM2, ENG, AOAH, RGS10, LYN, C1QA, RNASE6, TNFSF12, PSME2, IL32, INPP5D, PLEKHO1, TNFSF10, NCKAP1L, IDO1, RASGRP2, RASGEF1B, CD274, CCDC69, HLA-DMB, MS4A7, CCR1, APOC1, PSTPIP2, GPR183, ALOX5AP, IFIT5, HAS2, CPNE5, NMI, TYROBP, CARD9, SP100, TMC8, GIMAP6, IL7, CLEC4A, TRIM69, APOE, ANKRD44, DDX60L, PARP9, BATF3, HLA-DRB5, TGFB3, CD96, NAAA, CD53, SMIM3, CST7, EBF1, VSIG4, HIC1, SEPTIN1, MAOB, PLAUR, BTN3A3, S1PR1, TMEM176B, GFPT2, SLAMF8, IL18R1, STK10, PLA2G4C, TIE1, EVI2B, DOCK11, INMT, ARHGAP4, SOCS1, PTPRCAP, CD74, LPAR6, IFI35, TPSB2, TYMP, HLA-B, ARRB2, LCP2, LY96, PIK3CD, PML, HLA-DOB, SELL, DOK2, IL18, MEF2C, LTB, MCUB, ICAM1, CTSK, BATF2, SYNPO, COL15A1, GYPC, ADGRE2, TIMP2, SLC22A4, KLF2, RHOJ, ITGB7, TMCC3, PLAAT4, CD300A, ZNF521, ANTXR2, DEPP1, ETV7, TNIK, DOCK8, GLIPR2, BCL2A1, LSP1, KLHDC7B, TMIGD3, APOL3, NCF1, JAK2, SDS, NEXN, SLC1A3, ST3GAL2, CD79A, SLC2A5, C1orf54, ARL11, RBP5, DAB2, C3, EMILIN1, SRGN, IFIT3, SUSD3, BST2, NRROS, FYB1, ITGBL1, HLA-E, GIMAP7, SLCO2A1, POU2AF1, CD8A, HLA-DRA, CD68, APOL6, LY6E, EGR2, CTSW, THY1, LAMA4, SAMHD1, KCTD12, PTPN7, ADAM28, PIM2, NLRC5, LIPA, TMEM255B, FCN3, TRIM21, JAK3, PLCL2, CORO1A, KCNMA1, MAFB, PECAM1, EFEMP1, SH2D3C, PREX1, S1PR4, SLAMF7, SPON1, GAS1, PSMB9, CSF1, PHACTR1, FCGR3A, AOC3, ADAMTS2, SLC43A3, HLA-A, JAML, CLEC2D, TRAF3IP3, HLX, SLFN11, ANXA6, GLIPR1, KCNAB2, CLMP, B2M, CCL3, CCL5, SLA, CD2, LTBP2, SECTM1, SH3KBP1, FPR3, OSM, TREM2, ICAM2, MX1, GIMAP8, RAB42, PDGFRA, RIGI, CD83, IL2RG, MSR1, SAMSN1, COL1A1, LYL1, ADGRA2, CD52, HSPA12B, RGL1, MRGPRF, OAS3, XAF1, IRF9, ATP6V1B2, TLR3, LAPTM5, IFIH1, STX11, SYNPO2, RASSF5, BTN2A2, THBS2, GNGT2, CCL13, CARMIL2, CD4, ADAM8, ST8SIA4, WARS1, MPEG1, ADPRH, GIMAP2, MGP, SLC15A3, ICAM3, APOL2, CASP4, IRF8, LGALS9, TRIM22, ADA2, CH25H, ITPR2, PTPRC, ARSB, PLXNC1, TNFSF13, PTGIR, APLNR, RSAD2, PILRA, SOCS3, ECSCR, DIO2, RGS1, AKNA, MAP3K14, CCN4, ADAP2, HLA-DMA, UBD, RUNX3, CYLD, DYSF, ELK3, SERPINF1, TCF7, ARHGAP9, RASGRP3, SERPING1, IL1B, DPEP2, TCN2, COL6A2, CLIC2, TRIM14, COL6A1, UBE2L6, CD72, MILR1, PCED1B, HLA-DQA2, FAM20A, AXL, C1QTNF1, OLFML1, LYSMD2, RHOG, RARRES2, HLA-DQB1, LILRB1, TNFAIP3, MRAS, GLT8D2, GMFG, GBGT1, SEPTIN6, GBP1, LTF, ADGRE5, PADI2, FMOD, UBA7, ITM2A, CHI3L2, JAM2, ETS1, IFI30, FGL2, IL15, F2R, TMEM106A, ZEB1, CD79B, ADORA2A, SOD2, CCND2, FCER1G, DSE, CFH, JCAD, LY86, MRC1, HCLS1, STAT1, HLA-C, TNFSF13B, CD33, STAB1, EPB41L2, LAIR1, LIPG, C1S, FGD2, FBXO6, SPI1, PLSCR1, TBC1D10C, ITGAL, ACKR1, PIK3AP1, CD163L1, IGSF6, C5AR1, IFFO1, NCF4, HMOX1, CERKL, RAB27A, ACP5, TPSAB1, TMEM273, ZAP70, DRAM1, ERG, MAP4K1, LRRC25, LIMD2, BIN2, FCGR2C, IL4I1, IRAK3, LPXN, CCN5, GLRX, MPP1, MYO1G, CPA3, POPDC2, PSMB8, HLA-DOA, IFI6, FOXP3, ADGRL4, FLI1, STAT2, COL6A3, EMILIN2, OPTN, GPR68, FSTL1, SNAI1, WIPF1, PTPRJ, GAS7, CLEC7A, DERL3, CD200, LYVE1, PSMB10, CD14, SP110, SMAP2, ELMO1, LIX1L, SAMD9L, TBXAS1, GNG2, GBP2, LCK, PLAC8, GRAP, SP140, ERAP1, A2M, NCOR2, AP1S2, BMP2K, CELF2, C1QB, CRISPLD2, FBN1, BTN3A2, TRAF1, CXCL13, LAT, ITGA1, SNX10, C1QC, PPM1M, VAMP5, SFRP2, LAMP3, TLR4, CXCL12, NR1H3, CCL11, CXCL2, PLCB2, GREM1, C3AR1, THEMIS2, CD247, IFIT2, C19orf38, IL18BP, COL8A1, RAC2, GUCY1A1, ECM2, ARHGAP31, MMP19, TNFRSF4, MFNG, HAVCR2, CD40, RASSF4, TGM2, PTGS1, CD93, RENBP, CARD16, CYTH4, TNS3, RHOH, COL3A1, TRPV2, TAMALIN, SPOCK2
Column: jitc-2022-004752supp001.xlsx-Suppl_Table_S7-Unnamed_0

Genes (115): HCN3, AKR7A3, CADM4, PLA2G6, SLC29A2, GOLGA6L4, CKB, COXFA4L2, MATCAP1, ZDHHC11, ST6GALNAC1, MYH14, HES6, SPIRE2, CYP4F11, HIC2, C19orf73, PABPC1L, RCOR2, MACROD1, IGSF9, PLEKHG6, RHBDL1, MCCC1, MST1, RAPGEFL1, CYP4F3, SIM2, SLC29A4, FGF12, TRIM45, ISYNA1, ZDHHC11B, KLHL23, PCP2, HSD11B2, CSRNP3, PCSK4, KIAA1549, STOX2, TMEM253, OGDHL, ETV4, RBBP8NL, SRRM5, RNF208, CDK3, SLC6A8, DQX1, CA14, GAN, EPCAM, AKR1C3, FN3K, B4GALNT4, GCLC, ZNF74, PANX2, GLS2, ENTPD2, PODXL2, SOX2, PIR, TMEM52, BTBD16, MAST1, GSTM3, ZNF385C, WDR72, TMEM191B, FASN, LRP4, NQO1, MSI1, ATP6V1B1, MEX3A, RAB40B, CAMSAP3, ARVCF, GPC2, ADSS1, SEPTIN5, HOOK2, PRR36, VPS37D, GPX2, GTF2IRD1, NEDD4L, ATAT1, ZACN, DDR1, OVOL2, CYB5R2, YBX2, MYO15A, GCAT, IGFBP2, NRG4, MLXIPL, GRTP1, WNK2, TMEM145, FGFR3, OPLAH, CENPV, DLX5, BCL2L10, AMN, ZNF692, AKR1C2, GRB14, NPAS1, GOLGA6L10, AKR1C1, GOLGA6L9
Column: jitc-2022-004752supp001.xlsx-Suppl_Table_S8-Unnamed_1

Genes (136): SRXN1, UGT1A1, SLC7A11, GPR135, ALDH3A1, TET1, RFX4, FTL, CPLX2, CHAC1, IDE, TF, GCLM, ME1, PNPLA4, OSTF1, HRG, GLA, TPD52L1, TSKU, SLC6A6, NUMBL, PALLD, CYP4F3, SLC48A1, REEP1, TSPAN7, TMEM18, UGT1A8, L3HYPDH, UGT1A9, UGT1A4, F2RL2, CYP4F11, SHISA2, ZNF143, CBR3, UGT1A10, KIAA0319, AKR1B1, KCNQ2, PARL, UGT1A5, TXNRD1, PCSK6, GPNMB, SQSTM1, UNKL, NAP1L1, SLC1A4, CNTNAP5, HECW1, PFN2, HPDL, UGT1A3, DPPA2, ABCB6, WNT11, NQO1, HTATIP2, ACKR3, TALDO1, TM4SF20, SREBF1, PTPRZ1, MAP2, ASF1A, CIMAP1C, G6PD, AKR1B10, ST8SIA2, EPHX1, FZD7, DRD5, KRTAP4-1, RHBDL3, UGT1A7, UGT1A6, AKR1C4, IGFBP3, NR0B1, MPP3, DGKG, FTH1, SPART, HSPB3, RABL3, UCHL1, MRAP2, BCAN, STC2, LRP8, TEX19, OSGIN1, CYP4F2, MAFG, TKT, PGD, JAKMIP3, ACTL8, AKR1C1, ASNS, PCSK9, NRG4, STXBP5L, AIFM2, STYK1, HRK, AKR1B15, NRCAM, IMPACT, AKR1C3, NT5DC1, GPX2, SCARA3, NFE2L2, PRR5, FECH, PANX2, B4GALNT1, GCLC, CBR1, UGDH, BCL2L11, ABCC2, PIR, PTGR1, SYK, ALDH3A2, ABHD4, SLC15A1, MELTF, GSR, RPL22L1, MTHFD2, NLN
Column: jitc-2022-004752supp001.xlsx-Suppl_Table_S11-Unnamed_1

Genes (69): IL16, IL36B, CCL1, IL27, CXCL10, IL7, CCL28, CXCL1, CXCL2, IL11, CXCL6, IL37, CCL24, CCL2, CD274, IL13, CXCL16, CCL20, CCL26, IL20, CXCL5, CCL16, CXCL17, CCL15, IL1B, IL24, CCL19, CCL8, IFNG, CCL4, CCL5, IL34, CCL7, IL33, CXCL13, IL10, CXCL12, TNF, IL31, IL5, IL15, IL1A, IL18, IL12A, CCL22, CCL25, CXCL9, IL23A, IL19, IL12B, CCL21, CXCL3, CXCL11, IL36G, TGFB1, IL36A, IL6, CCL18, IL17B, CCL17, IL4, CXCL14, GPX2, CCL3, TGFA, IL32, IL25, IL17C, IL17D
Column: jitc-2022-004752supp001.xlsx-Suppl_Table_S12-Unnamed_0

Genes (75): GPX2, CCL2, CXCL5, IL27, IL1B, IL33, IL31, TGFB1, CXCL9, IL5, IL1A, IL13, IL36B, CXCL2, IL12B, CCL28, IL15, CCL1, IL20, IL37, IL10, IL25, CXCL17, CCL13, IL34, CXCL3, IL26, IL2, CD274, IL12A, CXCL8, CXCL10, CXCL6, CXCL14, CCL21, IL23A, IL17D, TGFA, IL17A, CXCL13, IL16, CCL17, IFNG, CCL11, IL19, IL11, IL3, CCL8, IL18, CCL19, IL17F, CXCL11, IL17C, CCL25, IL17B, CXCL12, IL24, IL4, CCL22, IL22, IL36G, CCL26, IL32, IL7, IL6, CCL27, TNF, IL9, CCL7, CCL24, CCL20, CXCL16, IL21, CXCL1, IL36A
Column: jitc-2022-004752supp001.xlsx-Suppl_Table_S13-Unnamed_0

Paper: PMC9413193
